Paper: PMC9087855
Gene lists read by software from the paper's tables and supplementary files (Rummagene). Names were converted to human gene symbols, whatever the organism studied; row order is not kept.

Column: fphar-13-859244.nxml--Name
Caption: the network, and the top five targets contain AKT1, TNF, IL6, IL1B, and CASP3 (**Table 2**)  Topological parameters of the targetsAKT1TNFIL6IL1BCASP3TP53FN1EGFRSRCMMP9JUNSTAT3HIF1APTGS2CCL2CXCL8MYCNOS3ESR1FOS
Genes (20): HIF1A, TNF, CASP3, MMP9, FOS, IL6, SRC, JUN, PTGS2, CXCL8, IL1B, STAT3, TP53, NOS3, CCL2, ESR1, MYC, AKT1, FN1, EGFR

Column: Table3.DOCX-0-Symbol_name
Caption: Click here for additional data file
Genes (159): RASA1, HSPA5, IL6R, MMP8, COL3A1, LIMK1, MMP13, BRAF, ICAM1, ALOX5AP, IFNG, BCHE, PRKCE, AKT1, PPARA, BAD, ODC1, EGFR, APP, RAF1, SLC2A1, ACHE, FOS, PDE3A, ADORA1, MME, PLA2G7, NOS3, CCL2, GRIN2A, GRM1, MAPK1, ESR1, PTGS1, MMP1, KDR, ELANE, JAK2, ERBB2, IL1B, DPP4, F10, PTGS2, MMP9, ADRB2, GRIN1, NFE2L2, JUN, SLC1A3, EPHB4, PIK3CA, HMGCR, PDGFRB, GRIN2B, PIK3CG, DRD1, MTOR, SLC6A4, CSF1R, SCN5A, NTRK1, TEK, MMP3, STAT1, ADRA2B, SPP1, PON1, ABCB1, MAPK14, VCP, AOC3, NOS2, CD40LG, FN1, TP53, HIF1A, VCAM1, XDH, STAT3, TNF, MAP2K1, ADRB1, CYP11B2, ADK, TTR, F3, SLC6A3, SOD1, XIAP, MPO, CA2, CXCL8, GJA1, TERT, BCL2L1, GRK2, PLAT, NPPB, ALDH2, GABRG2, ACTA2, BCL2, FLT1, DHFR, SELE, CTSD, RELA, THBD, NR3C1, BAX, MUC1, EIF2AK2, CASP1, SHBG, CASP9, HMOX1, PPP3CA, TUBB3, GRM5, F7, GRIA2, NCF1, PARP1, MAPK8, ADA, ADORA2A, MAP2, SRC, KCNMA1, SIRT1, CRH, CASP3, GRIA1, PPARG, SCN9A, MMP7, SERPINE1, IL4, PDE5A, IGFBP3, ALOX5, GABRA1, MYC, NR3C2, IL1A, ADORA3, CXCL10, MYLK, F2, MAPK10, MMP2, HSPB1, IL6, ENPP1, LRRK2, PLAU, SNCA, DYRK1A, ACE
